Gene lists read by software from the paper's tables and supplementary files (Rummagene). Names were converted to human gene symbols, whatever the organism studied; row order is not kept.

Genes (9): BBS9, C5, C7, C9, CDK5RAP1, CKLF, PLAC8, POLR3E, TBL1XR1
Column: molecules-29-00621.nxml-Table_6-Parent_P_Atom

Paper: PMC10856362
